Paper: PMC9490177
Source: Rummagene, which extracts columns of genes from supplementary tables. Genes are given as human symbols even where the study used another organism, and not in the table's order.

Column: fphar-13-970234.nxml--Channel
Caption: Transient Receptor Potential (TRP) (See **Table 3**)  A summary of Transient Receptor Potential (TRP) ion channels identified in macrophages to dateTRPA1TRPC1TRPC3TRPC6TRPM2TRPM4TRPM7TRPM8TRPML1TRPML2TRPML3TRPP2TRPV1TRPV2TRPV4
Genes (15): MCOLN1 MCOLN2 MCOLN3 PKD2 TRPA1 TRPC1 TRPC3 TRPC6 TRPM2 TRPM4 TRPM7 TRPM8 TRPV1 TRPV2 TRPV4
